Gene lists read by software from the paper's tables and supplementary files (Rummagene). Names were converted to human gene symbols, whatever the organism studied; row order is not kept.

Genes (9): RASSF1, ESR1, MGMT, APC, BRCA1, MRPL28, DAPK1, CDKN2A, GSTP1
Column: bmi-2007-307.nxml--Methylation_Markers

Paper: PMC2717819
